Gene lists read by software from the paper's tables and supplementary files (Rummagene). Names were converted to human gene symbols, whatever the organism studied; row order is not kept.

Genes (2242): A2ML1, A4GALT, AAAS, AAMDC, AARS2, AARSD1, ABCA10, ABCA13, ABCA2, ABCA3, ABCA7, ABCC11, ABCC4, ABCC5, ABCC6, ABCD4, ABHD1, ABHD10, ABHD14A, ABHD17A, ABRA, ABTB3, ACACB, ACAD9, ACADS, ACAN, ACAT2, ACOT4, ACSF3, ACSS1, ACTL7A, ACTL7B, ACTL8, ACTMAP, ACTN1, ACTRT2, ACVR1, ADA2, ADAM11, ADAM15, ADAM21, ADAM32, ADAMTS13, ADAMTS15, ADAMTS17, ADAMTS2, ADAMTS4, ADAMTS7, ADAMTS8, ADAMTSL1, ADAMTSL3, ADARB1, ADARB2, ADCK2, ADCK5, ADCY6, ADCY7, ADCY9, ADGRA1, ADGRB1, ADGRB2, ADGRD1, ADGRE3, ADGRF3, ADGRG1, ADGRG4, ADGRG5, ADGRV1, ADNP2, ADRB2, AEN, AFP, AGAP2, AGFG2, AGMAT, AGPAT5, AGRN, AGT, AGXT, AHDC1, AHNAK2, AHSG, AIF1L, AIFM2, AIP, AIRE, AJAP1, AJUBA, AKAP11, AKAP12, AKAP13, AKAP6, AKNA, AKR1C3, ALDH16A1, ALDH3A1, ALDH3B2, ALDH4A1, ALG1, ALMS1, ALOX15B, ALPK2, ALPK3, ALPP, ALS2CL, AMACR, AMER3, AMH, AMPD2, ANAPC2, ANK1, ANK2, ANKK1, ANKLE1, ANKLE2, ANKMY1, ANKRD27, ANKRD30B, ANKRD31, ANKRD33, ANKRD35, ANKRD52, ANKRD53, ANKRD6, ANKRD62, ANKS1B, ANKS3, ANLN, ANO1, ANO7, ANXA9, AP2M1, APBB3, APC, APCDD1, APIP, APOBEC1, APOBEC3H, APOBR, APOC3, APOL1, APOL5, AQP12B, AQP7, ARAP1, ARAP3, ARC, ARFGAP2, ARFGAP3, ARFRP1, ARHGAP17, ARHGAP23, ARHGAP24, ARHGAP26, ARHGAP30, ARHGAP31, ARHGAP39, ARHGAP45, ARHGEF10, ARHGEF10L, ARHGEF11, ARHGEF16, ARHGEF19, ARHGEF26, ARHGEF3, ARHGEF37, ARID3A, ARID5A, ARL10, ARL14, ARL2, ARL5C, ARMC5, ARPC2, ARSD, ARSF, ARSH, ARSL, ART1, ART5, ARVCF, ASAP2, ASB2, ASB6, ASPRV1, ASTL, ASTN1, ASTN2, ATF7IP, ATF7IP2, ATG2B, ATMIN, ATOH1, ATOSB, ATP12A, ATP13A2, ATP1A4, ATP2A3, ATP2B1, ATP2B2, ATP2B3, ATP2C2, ATP6V0A2, ATP6V0B, ATP7B, ATP8B2, ATXN1L, AURKC, AVPI1, AVPR1A, AXIN1, AXL, B3GLCT, B3GNT8, B4GALNT2, B4GALNT3, B4GALNT4, B4GALT2, B4GALT3, BABAM1, BAG3, BANP, BBS2, BBS4, BCAM, BCL11A, BCL2, BCL2A1, BCL2L13, BCL2L15, BCOR, BCR, BDP1, BEST1, BGN, BHLHE40, BICRA, BIRC5, BLK, BMP2, BOC, BPI, BPIFB4, BRCA2, BRDT, BRICD5, BSN, BSND, BTBD8, BTN1A1, C10orf71, C11orf42, C11orf68, C12orf43, C12orf60, C12orf71, C16orf46, C19orf53, C19orf73, C1GALT1C1, C1QA, C1orf159, C21orf58, C2CD2, C3, C3orf18, C4orf33, C4orf50, C5AR1, C5orf47, C7orf57, C8G, C8orf48, CA6, CABLES2, CABS1, CACNA1A, CACNA1C, CACNA1D, CACNA1E, CACNA1G, CACNA1H, CACNA1I, CACNA1S, CACNB3, CADM3, CALCA, CALML5, CAMK2B, CAMKK2, CAMTA1, CAND2, CAPN10, CAPN14, CAPN15, CARD9, CARHSP1, CARS2, CASKIN2, CASP10, CASQ2, CASZ1, CATSPER1, CBR1, CBR3, CBX8, CCDC102A, CCDC107, CCDC110, CCDC136, CCDC154, CCDC157, CCDC17, CCDC170, CCDC18, CCDC183, CCDC30, CCDC40, CCDC51, CCDC66, CCDC86, CCDC88B, CCDC88C, CCDC9, CCDC91, CCKAR, CCM2, CCNT2, CCP110, CCT2, CCT5, CCT6B, CCT8L2, CD151, CD2, CD276, CD300E, CD300LG, CD33, CD4, CD6, CD82, CD8B, CD93, CDC123, CDC27, CDC42BPG, CDC42EP1, CDCP1, CDCP2, CDH11, CDH15, CDH24, CDH3, CDH4, CDHR1, CDHR4, CDHR5, CDK18, CDK5RAP1, CDKN2A, CDPF1, CDT1, CEACAM18, CELA3A, CELF4, CELSR1, CELSR2, CEMIP, CENPF, CEP126, CEP128, CEP164, CEP250, CEP295, CEP350, CEP72, CERS3, CFAP157, CFAP46, CFAP69, CFHR3, CFHR5, CFTR, CGNL1, CHAF1A, CHAT, CHCHD10, CHD1, CHD1L, CHDH, CHGA, CHGB, CHID1, CHPF, CHST12, CIC, CIDEA, CILP, CILP2, CIMIP2C, CIMIP6, CINP, CIROZ, CITED1, CKAP2, CKB, CLDN24, CLEC10A, CLEC3B, CLEC4A, CLEC6A, CLMP, CLPTM1, CMKLR2, CNNM1, CNNM2, CNOT6, CNPPD1, CNR2, CNTLN, CNTRL, COASY, COL15A1, COL17A1, COL18A1, COL20A1, COL24A1, COL26A1, COL27A1, COL2A1, COL4A2, COL5A3, COL6A2, COL6A3, COL6A5, COL7A1, COL9A3, COMT, COPS7A, CORO1A, CORT, CPA4, CPAMD8, CPEB1, CPEB3, CPOX, CPPED1, CPSF7, CPTP, CPXCR1, CPXM2, CPZ, CR2, CRABP1, CRACD, CRB2, CRISPLD2, CRNKL1, CROCC, CRTAM, CRYBB3, CRYGB, CRYGD, CSF1, CSF2RB, CSF3, CSRNP1, CST2, CSTPP1, CTBP2, CTIF, CTSB, CTSD, CTSH, CTU2, CUL9, CUX1, CUX2, CWH43, CXCL16, CXXC1, CYBA, CYBRD1, CYP2A6, CYP2J2, CYSLTR1, CYTH3, DAAM1, DACT2, DAP, DAW1, DBN1, DBNL, DCANP1, DCBLD2, DCHS2, DCPS, DCSTAMP, DDI1, DDX51, DDX53, DDX56, DDX60L, DEF6, DENND1A, DENND1C, DENND2B, DENND4C, DEPDC5, DEPTOR, DEUP1, DFFB, DGCR6, DGCR6L, DGKE, DGLUCY, DHCR7, DHDH, DHX37, DIDO1, DIP2C, DISP3, DKK1, DLC1, DLGAP2, DLK1, DLX2, DMAC2, DMGDH, DMRTB1, DMXL2, DNAAF5, DNAH11, DNAH12, DNAH14, DNAH17, DNAH2, DNAH3, DNAH9, DNAI2, DNAI7, DNAJA1, DNAJB5, DNAJC11, DNAJC30, DNAJC6, DNHD1, DNM1, DNMT1, DNPEP, DOC2B, DOCK1, DOCK5, DOP1B, DPYSL4, DRC2, DRC4, DRC7, DRD3, DSEL, DSG4, DSP, DSPP, DST, DTL, DTX3L, DUS1L, DUSP5, DUSP6, DYDC2, DYNC2H1, DYNC2I2, DYSF, EBF2, EBLN2, ECE2, ECHDC3, EDA2R, EDAR, EDDM3A, EEF1D, EEIG1, EFCAB13, EFCC1, EFR3B, EHBP1L1, EHD1, EHD2, EIF3G, EIF4G1, EIF5B, ELAVL3, ELF3, ELFN2, ELOVL4, ELSPBP1, EMC10, EMILIN2, EN2, ENOSF1, ENPP3, ENPP7, ENTR1, ENTREP2, EP400, EPB41L4B, EPHA1, EPHA10, EPHA2, EPHB4, EPN2, EPPK1, EPX, ERCC5, ERCC6L2, ERI2, ERN1, ETAA1, ETV7, EVC, EVC2, EVI5L, EVPL, EXD1, EXD3, EXO1, EXOC3, EXOC3L1, EXOC4, F10, F2, F2RL1, FA2H, FAAP100, FAH, FAM131C, FAM13B, FAM149A, FAM151A, FAM161B, FAM167A, FAM170B, FAM180B, FAM181A, FAM186B, FAM187B, FAM193B, FAM20A, FANCE, FANCI, FASN, FAT2, FAT3, FAT4, FBLN2, FBN3, FBXO16, FBXO39, FBXO44, FCAR, FCGBP, FCHSD1, FCMR, FCRLA, FDX2, FERMT1, FES, FETUB, FGD2, FGD5, FGF18, FGF21, FGFBP2, FGFR3, FHAD1, FHOD3, FIP1L1, FIRRM, FKTN, FLRT1, FLT4, FMN2, FN1, FN3K, FNDC1, FNDC11, FNDC8, FOXA1, FOXB1, FOXD4, FOXE1, FOXI1, FREM2, FREM3, FRMD1, FRMD6, FRRS1, FRS2, FSCB, FSD1, FSIP2, FSTL4, FURIN, FUT7, FZD5, GAA, GAB4, GABRD, GAK, GAL3ST3, GALNT17, GALNT18, GALNT8, GALR1, GAREM2, GARIN1A, GARIN4, GARIN5B, GARRE1, GASK1A, GATA2, GATD3, GBF1, GCDH, GCGR, GCN1, GDF15, GDPD5, GEMIN4, GEMIN5, GFAP, GFER, GFM1, GGA2, GGCT, GHSR, GIGYF1, GIMAP2, GIMAP6, GIPR, GJA3, GJA4, GJB7, GJD2, GLB1, GLI1, GLI2, GLI3, GLIS2, GLRA2, GLTPD2, GLYR1, GMEB2, GMPPA, GNB3, GNG11, GNG8, GNLY, GOLGA4, GOLGA5, GOSR2, GOT2, GP1BA, GP6, GPATCH1, GPC1, GPER1, GPLD1, GPNMB, GPR108, GPR142, GPR146, GPR149, GPR153, GPR162, GPR174, GPR19, GPR35, GPR37, GPR55, GPR85, GPRIN2, GPS1, GPSM1, GREB1, GREB1L, GRID2IP, GRIK4, GRIN1, GRIN3B, GRK4, GRM1, GRM6, GRM7, GSAP, GSE1, GSTZ1, GSX2, GTF2IRD1, GTPBP3, GUCA1B, GUCY1A1, GUK1, GYG2, GZMA, H6PD, HABP2, HACL2, HAGH, HAP1, HAPLN3, HAPLN4, HAS3, HCFC1, HCN2, HCN4, HDAC10, HEATR1, HECW1, HEG1, HELB, HEMK2, HHAT, HHATL, HHIPL2, HIBCH, HID1, HIF3A, HINFP, HIP1R, HIVEP3, HK1, HK3, HLA-DQB1, HLX, HMBS, HMGCL, HMMR, HNRNPF, HOXA7, HOXA9, HOXB3, HOXC4, HOXD12, HPCAL4, HPS1, HRH1, HS3ST1, HS3ST6, HSBP1L1, HSD3B1, HSPB3, HSPB7, HSPG2, HYKK, IBSP, IBTK, ICAM1, ICAM3, ICE1, ICOSLG, IDI2, IFIT2, IFNK, IFNL2, IFT54, IFT74, IGDCC4, IGFN1, IGHMBP2, IGSF1, IGSF10, IGSF5, IGSF9B, IHO1, IKBKE, IL10RA, IL16, IL17RE, IL1RN, IL33R, IL4R, ING1, INMT, INPP4A, INPP5A, INPP5E, INPP5J, INS-IGF2, INSL4, INSYN1, INTS1, INTS9, INVS, IPO13, IPO7, IQCN, IQGAP2, IQSEC1, IRAG1, IRAK1, IRAK2, IRF1, IRF7, IRX1, ISG20, ISL1, ISM2, ITGA11, ITGA4, ITGA9, ITGB2, ITIH5, ITM2C, ITPR3, ITPRID1, ITPRIPL1, IYD, IZUMO2, JADE2, JAG1, JAG2, JAKMIP3, JARID2, JMJD4, JMJD7-PLA2G4B, JSRP1, KANK1, KANK4, KATNAL2, KATNB1, KATNIP, KCNF1, KCNG1, KCNH3, KCNJ12, KCNJ2, KCNK6, KCNN3, KCNV2, KCTD20, KDELR2, KDM2B, KDM4B, KDM4C, KDM4E, KDM5B, KHDC3L, KHDRBS2, KHK, KIAA0586, KIAA1328, KIAA1614, KIAA1671, KIAA1755, KIF17, KIF19, KIF1A, KIF25, KIF2B, KIF2C, KIF7, KIFBP, KIFC2, KLF16, KLF17, KLHDC7A, KLHL17, KLHL25, KLHL29, KLHL30, KLHL33, KLHL40, KLHL7, KLK10, KLK14, KLK7, KLK9, KNL1, KPNA7, KRABD3, KREMEN1, KRT12, KRT19, KRT2, KRT35, KRT37, KRT38, KRT5, KRT71, KRT83, KRTAP1-4, KRTAP24-1, KRTAP5-10, KRTAP5-4, KRTAP9-1, KSR1, KXD1, KY, KYNU, L1TD1, L3MBTL3, LAMA2, LAMA3, LAMA5, LAMB2, LAMB3, LAMB4, LAMC3, LAMP5, LARGE1, LARP6, LASP1, LBX2, LCN12, LCN15, LCN8, LDLR, LGALS16, LGALS3, LGMN, LGR6, LHB, LIAT1, LILRA4, LIMD1, LIMK2, LINS1, LITAF, LMAN1L, LMBR1, LMF1, LMF2, LMNTD2, LMO7, LMTK1, LMTK2, LMX1B, LONP1, LOXL2, LRFN2, LRIT2, LRP1, LRP2, LRP5, LRP8, LRRC43, LRRC52, LRRC56, LRRC8E, LRRIQ4, LRRK1, LRRN1, LRRN2, LRRN4, LRTM3, LSG1, LSM3, LSP1, LSR, LTBP4, LTF, LTK, LXN, LY6D, LY9, LYNX1, LYPD2, LYPD5, MACF1, MAD2L1BP, MADCAM1, MAF1, MAGEA10, MAGEA11, MAGEA4, MAGEB18, MAGEC3, MAGEF1, MAMDC4, MAML1, MAML2, MAML3, MAMLD1, MAN1A1, MAN2B2, MAP10, MAP1A, MAP1B, MAP2K2, MAP3K11, MAP3K19, MAP3K4, MAPK11, MAPK15, MAPK8IP3, MARCHF2, MARCHF4, MARCHF7, MAT1A, MATCAP1, MATN2, MBD3L1, MBL2, MBOAT1, MBTPS1, MC1R, MCC, MCF2L, MCHR1, MCM3AP, MCM5, MCM7, MCMBP, MCOLN2, MDGA1, MDN1, MEAK7, MED12, MED9, MEFV, MEGF11, MEGF6, MEN1, MEP1A, MEPCE, METTL22, METTL2A, METTL4, MEX3C, MFSD6L, MGAM, MGAT1, MGAT5B, MIA2, MIA3, MICAL2, MIDEAS, MINAR1, MINDY1, MINK1, MLKL, MLLT6, MLST8, MMP17, MMP19, MMP27, MMP9, MMS19, MOB3C, MOCOS, MOCS3, MON1A, MORN4, MPHOSPH8, MPND, MPP2, MPP3, MPPE1, MPPED1, MRC2, MRGPRX2, MRM3, MROH6, MROH7, MRPL23, MRPL28, MRPL9, MRPS10, MRPS9, MS4A15, MS4A6A, MSANTD3, MSGN1, MST1, MST1R, MSX2, MT4, MTCL1, MTG2, MTHFD1, MTMR11, MTMR4, MTNAP1, MTOR, MTR, MTRF1L, MTRR, MUC2, MUC20, MUC4, MUC5B, MVD, MYBPC2, MYF5, MYH13, MYH14, MYH7, MYH7B, MYH9, MYLK2, MYMK, MYO16, MYO18A, MYO18B, MYO1C, MYO7B, MYOM2, MYOM3, MYOZ3, MYPN, MYRF, MYRIP, MYT1L, N4BP3, NAA38, NAA60, NACAD, NAGPA, NAP1L5, NAPRT, NARF, NASP, NAT2, NAV2, NAV3, NAXE, NBEAL2, NCAN, NCAPD2, NCOR2, NCR1, NDN, NDUFC2, NEB, NECTIN1, NEFM, NEO1, NEUROG2, NFATC1, NHERF4, NIBAN1, NIBAN2, NIBAN3, NID2, NIPAL4, NISCH, NKAIN4, NKTR, NLGN1, NLGN2, NLRC4, NLRC5, NLRP12, NLRP13, NLRP2, NLRP3, NLRP4, NLRP5, NLRP6, NLRP7, NLRP9, NLRX1, NMRAL1, NMT1, NMUR2, NOBOX, NOD1, NOD2, NOP53, NOP56, NOS2, NPC1, NPC1L1, NPHS1, NPHS2, NPSR1, NPTX1, NPY, NQO2, NR1H3, NR1I2, NRCAM, NRK, NRP2, NSD1, NSRP1, NSUN4, NTMT2, NTRK2, NUAK2, NUB1, NUDCD3, NUDT16, NUDT22, NUMA1, NUP153, NUP155, NUP160, NUP188, NUP210, NUP214, NWD1, OAF, OAS1, OAS3, OASL, OBSCN, OBSL1, OCA2, ODAD1, ODF1, ODF2, ODF4, OGDH, OGFOD2, OLFM1, OPLAH, OPN4, OPRD1, OPTN, OR10A6, OR10G3, OR10S1, OR10X1, OR11L1, OR13G1, OR13H1, OR14A16, OR1B1, OR1C1, OR1I1, OR1L8, OR1M1, OR1N1, OR1N2, OR2AE1, OR2B11, OR2D2, OR2K2, OR2Y1, OR4C11, OR4C16, OR4K1, OR4K2, OR4X1, OR51B2, OR51B5, OR51F1, OR51I1, OR51V1, OR52B4, OR52E2, OR52R1, OR56A4, OR5AS1, OR5B17, OR5B2, OR5B3, OR5F1, OR5H14, OR5I1, OR5M10, OR5M3, OR5T1, OR5T2, OR5W2, OR6C65, OR6C70, OR6K6, OR6N1, OR6P1, OR6S1, OR6Y1, OR7A17, OR7G1, OR7G3, OR8B4, OR8D1, OR8U3, OSBP2, OTOGL, OTOP3, OTUD6B, OVGP1, OXA1L, OXER1, P2RY13, PADI4, PAIP2B, PALD1, PALMD, PAPLN, PAQR6, PAQR9, PARP10, PARP4, PARVA, PARVG, PASD1, PASK, PATZ1, PAX2, PAX9, PAXIP1, PBXIP1, PCARE, PCBP3, PCDH1, PCDH12, PCDHAC1, PCDHB10, PCDHB16, PCDHB4, PCDHB5, PCDHB6, PCDHB8, PCDHGA8, PCDHGB1, PCDHGB4, PCDHGC3, PCNT, PCNX1, PCNX3, PCSK6, PCSK7, PCSK9, PCTP, PDCD1, PDE2A, PDE6A, PDE6C, PDE9A, PDGFA, PDHA1, PDIA2, PDK2, PDLIM2, PDLIM3, PDLIM4, PDZD2, PDZRN4, PEAR1, PELO, PER1, PEX10, PFAS, PFKP, PGAM5, PGAP6, PGBD3, PGLYRP2, PGM5, PHC1, PHETA2, PHF19, PHKG1, PHLDB3, PHRF1, PHTF2, PHYHIP, PI4KB, PIAS4, PIDD1, PIEZO1, PIEZO2, PIGC, PIGF, PIGR, PIGZ, PIK3CG, PIKFYVE, PILRB, PIM1, PIM3, PIP4K2B, PIP5KL1, PITPNM1, PKD1L2, PKMYT1, PLA2G4A, PLA2G4D, PLA2G6, PLCB3, PLEC, PLEKHA5, PLEKHG1, PLEKHG6, PLEKHH1, PLEKHN1, PLIN1, PLIN4, PLOD2, PLXNA1, PLXNA4, PLXNB1, PLXNB2, PLXNB3, PLXNC1, PLXND1, PMF1, PML, PNLIPRP3, PNMA8A, PNN, PNPLA2, PNPLA7, PODN, POLD1, POLE, POLQ, POLR2E, POLR3B, POLRMT, POM121L12, POMGNT2, POR, POU3F4, PPAN-P2RY11, PPARGC1B, PPFIA3, PPFIA4, PPFIBP2, PPL, PPM1M, PPP1R14B, PPP1R21, PPP1R36, PPP1R3A, PPP1R3G, PPP6R2, PPRC1, PRAME, PRDM8, PRELP, PRF1, PRG2, PRICKLE2, PRICKLE4, PRKAR1B, PRKCB, PRKCG, PRMT2, PRMT2IP, PRMT7, PRNP, PROC, PRODH, PROKR2, PROZ, PRPF8, PRPH2, PRR23A, PRR30, PRR5L, PRRC2B, PRRG3, PRSS38, PRSS57, PRUNE2, PRX, PSAPL1, PSCA, PSEN2, PSMA4, PSMC6, PSMD5, PTCH2, PTCHD3, PTDSS2, PTGDS, PTGES2, PTH2R, PTK2B, PTPN12, PTPN21, PTPN23, PTPN5, PTPRF, PTPRN2, PTPRS, PTPRU, PTX4, PUDP, PUM1, PWWP2B, PXDNL, PXYLP1, PYROXD1, PYY, QSOX1, R3HCC1, R3HCC1L, RAB11FIP3, RAB36, RAB38, RABEP1, RABL6, RAD21L1, RAD50, RADIL, RAI1, RAMP1, RAPGEF1, RAPGEF3, RARA, RASA3, RASGRF2, RASL12, RASSF1, RASSF4, RAVER1, RBBP6, RBM19, RBM27, RBM33, RBM34, RBM47, RBMS2, RBMXL3, RECK, REM1, REP15, RERE, RESF1, REST, RET, RFX5, RFX8, RGMA, RGS3, RHBDF2, RHO, RHOD, RHPN2, RIBC2, RIC8A, RIF1, RIN3, RIPK4, RIPOR3, RIT1, RMI1, RNASET2, RNF123, RNF213, RNF40, ROBO3, ROBO4, RP1L1, RPGRIP1, RPH3AL, RPP38, RPS16, RPS2, RPS20, RPS23, RPS25, RPS26, RPS4X, RPS5, RPS6, RPS6KC1, RPTOR, RRAS, RRBP1, RREB1, RRM1, RRP12, RRP7A, RTL1, RTL5, RTL8B, RTP2, RTP4, RUFY1, RUFY4, RUSC2, RXFP4, RYR1, RYR3, SACS, SALL2, SALL4, SAMD15, SAMD5, SARDH, SARM1, SART1, SAXO4, SAXO5, SBF1, SBK2, SBNO2, SBSPON, SCAI, SCAMP4, SCAP, SCARF1, SCN10A, SCN5A, SCNN1B, SCRIB, SCRN2, SCUBE2, SDCCAG8, SDHA, SDK1, SDK2, SDR39U1, SEC14L1, SEC14L4, SEC14L5, SEC14L6, SEC16A, SEMA4B, SEMA6C, SEMA7A, SENP5, SERPINA4, SERPINA7, SERPINB2, SERPINB7, SERPINB8, SERPINF1, SERPING1, SETD1B, SETDB2, SEZ6L, SF3B2, SFI1, SFRP2, SFXN4, SGCZ, SGO2, SH2B1, SH3BP2, SH3BP4, SH3RF2, SH3TC1, SH3TC2, SHD, SHMT1, SHROOM1, SHROOM3, SIGIRR, SIGLEC11, SIGLEC16, SIM2, SIRAL2, SIRT7, SIX6, SLC12A5, SLC12A8, SLC13A3, SLC15A3, SLC16A3, SLC16A8, SLC17A9, SLC18A3, SLC19A1, SLC1A7, SLC22A12, SLC22A16, SLC22A7, SLC25A10, SLC27A2, SLC27A4, SLC28A1, SLC2A1, SLC2A14, SLC2A4, SLC2A4RG, SLC2A8, SLC2A9, SLC30A9, SLC34A1, SLC34A2, SLC35C1, SLC35G2, SLC35G6, SLC38A12, SLC38A8, SLC39A12, SLC39A13, SLC41A3, SLC45A4, SLC46A2, SLC4A3, SLC52A1, SLC52A3, SLC5A6, SLC67A2, SLC6A8, SLC7A10, SLC7A3, SLC7A7, SLCO1C1, SLCO2A1, SLCO2B1, SLCO4A1, SLCO5A1, SLF2, SLFN14, SLFNL1, SLIT1, SLIT3, SLITRK2, SLK, SLX9, SMARCA4, SMARCA5, SMC4, SMCR8, SMG6, SMG8, SMOX, SMR3B, SMTN, SMTNL2, SNAI1, SNAI3, SNAP47, SNAPC4, SNED1, SNN, SNX19, SNX8, SOCS6, SOHLH1, SORBS3, SOX21, SOX9, SP2, SPAG1, SPANXN1, SPATA13, SPATA2, SPATA20, SPATA31E1, SPATA31G1, SPECC1, SPECC1L, SPEG, SPEN, SPESP1, SPG7, SPHK2, SPMIP8, SPRYD4, SPTA1, SPTAN1, SPTB, SPTBN4, SPTBN5, SQSTM1, SRA1, SRP72, SRPK1, SRRM2, SRRM4, SRRT, SRSF2, SRSF9, SSC5D, SSH1, SSTR5, ST14, ST6GAL2, ST8SIA4, STAB1, STARD13, STEAP3, STK10, STK31, STK33, STOML1, STPG3, STXBP2, SUMF1, SUN1, SVEP1, SVIL, SWAP70, SYK, SYNDIG1L, SYNE1, SYNE2, SYNE3, SYNGR4, SYNJ2, SYNM, SYT15, SYT3, SYT8, SYTL1, TACC2, TACC3, TACSTD2, TAF1C, TAF3, TAF4B, TAL1, TAMM41, TANC1, TAS1R2, TAS2R42, TASL, TASOR, TASOR2, TBC1D1, TBC1D8, TBCD, TBX2, TBX4, TBX6, TCAP, TCF20, TCF25, TCF4, TCP11, TECR, TECTA, TEKT3, TELO2, TENT5D, TES, TET1, TEX55, TFB1M, TFEB, TFIP11, TFR2, TGFBRAP1, TGM5, TGM6, TGS1, TH, THAP4, THEMIS2, THRAP3, THSD7B, THUMPD3, TIAM2, TIGD1, TIMELESS, TIRAP, TJP2, TJP3, TKFC, TLR3, TLR8, TMA16, TMC3, TMC4, TMC6, TMC8, TMCC2, TMCO4, TMCO6, TMED10, TMED2, TMED4, TMEM108, TMEM132A, TMEM132D, TMEM143, TMEM177, TMEM181, TMEM198, TMEM201, TMEM25, TMEM259, TMEM270, TMEM38B, TMEM44, TMEM51, TMEM61, TMEM86B, TMEM9, TMEM91, TMPRSS13, TMPRSS3, TMPRSS5, TMPRSS9, TMUB2, TNFAIP3, TNFRSF10D, TNFRSF11A, TNFRSF13B, TNFRSF17, TNFRSF19, TNFRSF1A, TNFRSF1B, TNFSF12, TNFSF15, TNIP2, TNK1, TNKS, TNN, TOB1, TOGARAM2, TONSL, TOP1MT, TOP6BL, TOPAZ1, TOPORS, TOR2A, TP53BP1, TP73, TPCN2, TPO, TPPP, TPSG1, TRAF7, TRAFD1, TRAK1, TRAP1, TRAPPC12, TRAPPC9, TRDN, TREX1, TRH, TRIM2, TRIM22, TRIM3, TRIM34, TRIM51, TRIM56, TRIM66, TRIM69, TRIO, TRIOBP, TRIP10, TRIT1, TRMO, TRNAU1AP, TRPC6, TRPM4, TRRAP, TSC22D1, TSC22D4, TSEN15, TSKU, TSPAN11, TSPYL5, TSSC4, TTC16, TTC3, TTC39A, TTF2, TTI2, TTLL3, TTLL4, TTLL8, TTLL9, TTN, TTYH2, TUBGCP3, TUBGCP6, TUSC1, TXNDC15, TXNDC2, TYW2, UAP1L1, UBASH3A, UBQLN3, UBR4, UBR7, UBXN6, UCK1, UCMA, UCN3, UCP2, UFSP1, UHRF1, ULK2, ULK3, ULK4, UMODL1, UNC13A, UNKL, UPK3A, URB1, URGCP, USE1, USH1G, USO1, USP10, USP17L2, USP2, USP20, USP26, USP29, USP33, USP44, USP45, USP49, USP53, UVSSA, VAC14, VASH2, VCAN, VCF1, VEZT, VMA12, VNN1, VPS18, VPS50, VPS9D1, VTN, VWA3B, VWA5B1, VWF, WDFY4, WDR1, WDR25, WDR36, WDR62, WDR73, WDR86, WDR87, WDR91, WDR93, WFDC1, WHRN, WIPF1, WNK1, WNK2, WRAP73, WWC1, WWP2, XAF1, XIRP1, XIRP2, XKR9, XPC, XRCC1, XRCC6, XYLT2, YEATS4, YIF1B, YWHAB, ZACN, ZAN, ZBED4, ZBTB38, ZBTB40, ZBTB49, ZBTB7B, ZC3H3, ZC3HAV1, ZCCHC14, ZCCHC2, ZEB1, ZFAND5, ZFAT, ZFHX3, ZFP36L2, ZFP41, ZFP62, ZFP91, ZFPM1, ZFTRAF1, ZFYVE16, ZFYVE26, ZHX2, ZMYM1, ZNF10, ZNF100, ZNF107, ZNF133, ZNF138, ZNF141, ZNF142, ZNF16, ZNF177, ZNF181, ZNF185, ZNF214, ZNF215, ZNF227, ZNF229, ZNF280A, ZNF292, ZNF302, ZNF319, ZNF324, ZNF382, ZNF384, ZNF407, ZNF41, ZNF419, ZNF423, ZNF454, ZNF469, ZNF480, ZNF497, ZNF500, ZNF507, ZNF530, ZNF536, ZNF543, ZNF567, ZNF57, ZNF574, ZNF579, ZNF598, ZNF606, ZNF608, ZNF639, ZNF646, ZNF667, ZNF668, ZNF671, ZNF681, ZNF687, ZNF695, ZNF697, ZNF7, ZNF701, ZNF71, ZNF713, ZNF716, ZNF737, ZNF74, ZNF774, ZNF775, ZNF778, ZNF804A, ZNF83, ZNF830, ZNF835, ZNF860, ZNF862, ZNF880, ZNHIT2, ZNRF4, ZSCAN5C, ZXDC, ZZEF1
Column: pone.0101412.s007.xls-Testis-Unnamed_3
Caption: at a depth of 20 reads per SNV (all these SNVs are supplied in **file S1**)  Tables containing all tissue-specific SNVs from individual C.(XLS)  Click here for additional data file

Paper: PMC4077829 (part 11 of 15)
